Source: Rummagene, which extracts columns of genes from supplementary tables. Genes are given as human symbols even where the study used another organism, and not in the table's order.

Genes (49): AFDN, AGAP1, ARHGAP23, B4GALNT4, BCAR1, CARD10, CASKIN2, CCDC85C, CEP170B, CNOT12, DAB2IP, DENND2B, DOCK6, DOK4, EFNB1, EXD3, FBLIM1, FOXK1, HR, ITGB4, KAZN, KIAA1217, LAMA5, LRP5, MTSS2, MVB12B, NECTIN1, NHSL3, PCDH1, PHLDB1, PLEKHG5, PLXNB1, PPP1R13B, PTPRF, RAI1, RAPGEF1, RBFOX2, RERE, REXO1, SEMA3F, SNCG, SPTBN2, TEAD2, TEAD3, TMEM132A, TSPAN9, VAV2, WNK2, ZCCHC14
Column: coexpression.csv--Gene
Caption: Supplemental Material, coexpression - DAB2IP Plays Important Clinical Significance and Correlates With Immune Infiltration in Renal Cell Carcinoma  Click here for additional data file

Paper: PMC7493279
